Paper: PMC7330040 (part 1 of 2)
Gene lists read by software from the paper's tables and supplementary files (Rummagene). Names were converted to human gene symbols, whatever the organism studied; row order is not kept.

Column: 41598_2020_67842_MOESM1_ESM.xlsx-S2a-Supplemental_Table_S2a_Genetic_alteration_frequency_and_P_value_from_Fisher_Exact_test_for_each_gene_Three_MSI_samples_were_included
Caption: Instability (MSI) status of the patients in our cohort were summarized in Supplementary Table **S1**  Supplementary Tables
Genes (404): ARID3B CREBBP CIC APC TRAF7 ERBB2 TMPRSS2 IGF1R ARID5A IL10 SETD2 PIK3C2G KDM6A MSH3 TRAF3 NCSTN CYLD FGFR3 NSD1 TGFBR1 SESN2 TET1 RECQL MAP2K4 PRDM14 MGA HLA-A FGF3 CD79A BCR FOXP1 ERRFI1 PRSS1 AMER1 FGFR2 POLD1 TAP2 MGAM EPAS1 PHF6 PPARG CIITA ELF3 CHEK1 BCL2L11 CUL3 MAP2K2 TSHR MDC1 H2BC12 BCL9 ICOSLG RPTOR MALT1 WWTR1 YY1 LATS1 ERCC5 RECQL4 B2M POLE NRAS MECOM DTX1 ARAF IDH2 PDGFRB IKZF3 FBXO11 ERF NOTCH1 HLA-B MYC ERCC3 FUBP1 RET ARID1A FLT3 GRIN2A NCOR2 CENPA PRKAR1A SUZ12 BRCA2 MYD88 SMARCA4 CCNB3 ATM STAT5A FAS PTEN SETBP1 NF2 TRAF2 EED CDKN2A SMG1 RUNX1T1 MAFB GREM1 INPP4A CYSLTR2 PARP1 IL7R NTRK2 PDGFRA KBTBD4 MSH2 SETD1A ESR1 GATA2 FAT1 DICER1 PAX5 GNAS BACH2 PTPN1 PIK3CB ARID1B IRF4 PTPRT ALK RELN ZFHX3 PLK2 SF3B1 NOTCH2 MOB3B TLX1 NF1 MAP3K14 EPHA3 ETV1 RBM10 SS18 GSK3B EZH1 PIK3CD UPF1 TP63 SPOP KSR2 EPCAM KIT HGF DROSHA NR4A3 NSD2 AXIN1 SHQ1 SYK TP53BP1 STK40 DNMT3A TSC2 AXIN2 STK11 ARID2 SPRED1 ARID4A INPP4B RNF43 INHBA PTCH1 TCF7L2 INSR PPP2R1A DNMT3B EPHA7 IGF1 NCOR1 NTRK1 H3C11 SOX17 KAT6A DNMT1 SOX9 ALOX12B ERBB4 SMYD3 EP400 FANCD2 TRAF5 CUX1 IFNGR1 RXRA GATA3 BCOR NOTCH4 DDX3X CSF3R CD58 RPS6KA4 REL RUNX1 COP1 PIK3CG IRS2 MDM2 PIK3C3 CCNQ BABAM1 MST1R ABL1 ARHGEF28 NSD3 ATP6AP1 TOP1 KLF5 DUSP22 RB1 BAP1 TRIP13 H1-3 NCOA3 SRC U2AF1 CTNNB1 CTR9 XPO1 FLT1 HDAC1 PALB2 TSC1 GATA1 POT1 BRCA1 H2AC6 ERCC4 NRG1 CARD11 EZH2 ECT2L IKBKE GLI1 INPPL1 ERG MUTYH ERBB3 VAV1 CBL RAB35 BCL6 SETDB2 PRDM1 CXCR4 PTPRD SOS1 RICTOR PRKCI EGFR PREX2 SETDB1 AR TGFBR2 CCNE1 KDR SLFN11 TET2 FGFR1 UBR5 TET3 MRE11 RBM15 PCBP1 PPM1D EPHA5 DCUN1D1 ATR ATXN2 PIK3CA STAT6 SLX4 BRD4 SETD3 PRKD1 VAV2 SAMHD1 H3-3B BCL10 KDM5A IRS1 AURKA WT1 BCL11B BRAF STAT3 PIK3R2 DNAJB1 DDR2 ARID4B NOTCH3 ROBO1 MSH6 AGO2 MAP3K1 LCK ATRX PHOX2B ASXL1 SETD1B RTEL1 SMAD2 BRIP1 ARID3A JAK3 RAD51B H3C7 XIAP FLT4 VHL GNA13 BTK PLCG2 NTRK3 TP53 SESN1 EIF4A2 LYN SPEN MYOD1 MITF PMS1 NBN FOXO1 TBX3 CCND3 ACVR1 TEK DAXX BTG1 FLI1 PIM1 CTCF HDAC4 DOT1L NUTM1 JAK1 PBRM1 YAP1 DEK MAP3K13 SETD5 MYCN RAD50 LZTR1 HDAC7 STAG2 NUP98 RRAGC TAP1 PLCG1 AXL ARID3C MTOR PIK3R1 PTPRS EP300 PRKACA STAG1 SH2B3 FYN IRF1 MAPKAP1 FBXW7 ETV6 CDK6 RRAS2 SMO BLM ETV5 RAD51C BCORL1 ANKRD11 H3C12 CSDE1 PDS5B ROS1 IKZF1 TERT ASXL2 CSF1R MET RASA1 STAT5B MPEG1 CDKN2B JARID2 LATS2 USP8 CASP8 AKT1 MPL GPS2 SMAD4 MAF PGBD5 SPRTN KRAS AKT2 HNF1A CALR SMC3 MLLT10

Column: 41598_2020_67842_MOESM1_ESM.xlsx-S2b-Supplemental_Table_S2a_Genetic_alteration_frequency_and_P_value_from_Fisher_Exact_test_for_each_gene_Three_MSI_samples_are_excluded
Caption: Instability (MSI) status of the patients in our cohort were summarized in Supplementary Table **S1**  Supplementary Tables
Genes (206): CARD11 SLX4 RICTOR BRAF NRG1 AR DOT1L SPEN HLA-B MDM2 ZFHX3 UBR5 IRF4 RPS6KA4 ESR1 PREX2 PLCG1 TOP1 CYSLTR2 ALOX12B TP53BP1 TSC2 IKBKE SMAD4 RPTOR PTPRS NCOR1 ASXL1 SPRTN USP8 NF1 IKZF1 YAP1 TET3 ATM H2AC6 PTPRT STAT3 FBXO11 IKZF3 ATXN2 KDM5A MYC PRDM14 DNMT3B ARID3B KAT6A KDR ROBO1 MSH3 ERG EPHA3 HGF DNAJB1 NTRK2 IRS1 MET PCBP1 CDKN2B SETD1B PLCG2 CUL3 RECQL4 TP53 MAF NOTCH3 DDR2 TET1 SETD5 EPHA5 MAFB ERBB3 FANCD2 ARID3C SPOP GRIN2A ABL1 NSD1 FLT3 BCL9 EED EP400 TLX1 IRS2 TSHR UPF1 PIK3C2G TEK TCF7L2 TAP2 SYK H3C12 H3C7 KRAS PPP2R1A RTEL1 FOXO1 SMG1 PTPN1 MTOR BRCA2 H2BC12 HLA-A FLT4 AXL ROS1 ARAF SETD1A SOX17 TP63 NTRK3 IL7R CCND3 AXIN2 ARID5A RELN IGF1R ARID1B PHF6 ACVR1 HDAC1 SOX9 JAK3 RUNX1T1 MITF PIK3CG ARID3A CTNNB1 LZTR1 ETV5 PRSS1 PGBD5 KSR2 DEK INSR RB1 FBXW7 PTPRD ARID1A SH2B3 ARID4A PRDM1 FLT1 SETBP1 HNF1A VAV1 AMER1 PTEN ANKRD11 KDM6A ETV1 NOTCH1 GNAS SMO SETDB1 LATS1 TRAF5 ALK SMARCA4 MDC1 MAP3K1 H3C11 FOXP1 NCOR2 NBN BRD4 ERBB2 APC DUSP22 PHOX2B POT1 DDX3X NUP98 NOTCH2 PIK3R2 ICOSLG SF3B1 SETD2 PIK3CA CUX1 BCOR CCNB3 NCOA3 SAMHD1 REL SESN2 PDS5B FGFR3 MALT1 ATRX STK11 EPAS1 AKT1 NOTCH4 NRAS NSD2 RASA1 GPS2 EPCAM GATA1 KLF5 IDH2 RECQL ARID2 SPRED1 CALR

Column: 41598_2020_67842_MOESM1_ESM.xlsx-S2c-Supplemental_Table_S2c_Genetic_alteration_concordance_for_each_gene_between_CWM_and_CLM
Caption: Instability (MSI) status of the patients in our cohort were summarized in Supplementary Table **S1**  Supplementary Tables
Genes (185): EPHA5 ARID1B SETDB1 RTEL1 CYSLTR2 CTNNB1 ARID3C NOTCH1 EPAS1 RASA1 BRAF ROS1 ARID1A SYK MTOR MAFB FGFR3 CUX1 NOTCH2 RELN IRS2 IDH2 MSH3 SETD5 SMAD4 FBXW7 HDAC1 CCNB3 SETBP1 SMG1 PTPRT BRD4 H3C11 DUSP22 SF3B1 JAK3 IGF1R USP8 MET ROBO1 SETD2 ATM PIK3R2 ABL1 PRDM1 FLT4 IKZF1 MDM2 ACVR1 H2BC12 PHF6 BRCA2 PREX2 H3C12 CCND3 NF1 NSD2 RECQL4 MYC PRSS1 MAP3K1 SETD1B PLCG1 PCBP1 TP53 AXL ESR1 YAP1 TET1 BCL9 KAT6A ARID2 HNF1A NTRK2 VAV1 ATRX ARID3A LZTR1 NCOA3 ANKRD11 SH2B3 CALR IKBKE GNAS ICOSLG NCOR2 SETD1A SMARCA4 RICTOR FOXO1 EPHA3 SPRTN FBXO11 PLCG2 PGBD5 PIK3CG TAP2 PTPN1 ERG DNMT3B MALT1 SPOP SMO IRS1 KDM5A DOT1L TP63 EED PHOX2B PPP2R1A NOTCH4 RUNX1T1 MDC1 ARID5A EPCAM KLF5 HLA-A TLX1 HGF SLX4 EP400 HLA-B ETV1 DNAJB1 IRF4 GPS2 SOX9 GRIN2A LATS1 AKT1 MAF IKZF3 NRG1 KRAS SOX17 AR PTPRS TOP1 PIK3C2G ARAF H2AC6 AXIN2 FOXP1 ARID3B ARID4A NTRK3 IL7R UBR5 PRDM14 H3C7 ATXN2 PTEN FLT3 TCF7L2 DEK NSD1 NBN PDS5B ETV5 STK11 ALOX12B ALK INSR TP53BP1 ASXL1 DDR2 TET3 RPS6KA4 ZFHX3 DDX3X ERBB3 KDR FLT1 KSR2 SESN2 UPF1 APC TEK TRAF5 NOTCH3 RB1 PIK3CA FANCD2 AMER1 NRAS

Column: 41598_2020_67842_MOESM1_ESM.xlsx-S3-Unnamed_1
Caption: Instability (MSI) status of the patients in our cohort were summarized in Supplementary Table **S1**  Supplementary Tables
Genes (576): PTPRS PECAM1 LTBP3 TREM2 PTGS1 NFASC CRIP2 THBS1 EFEMP1 TCF4 ST6GALNAC4 COL5A3 LBH CD34 SSC5D S1PR1 PDGFRA CHST2 BAHCC1 CIC MYH11 THBS2 TIE1 LAMA4 COL8A1 SHANK3 MMRN2 CNRIP1 NYNRIN F2R PLXND1 SH3RF3 FNDC1 VSTM4 CPXM2 LUC7L3 ANGPT2 DES FGD5 FLI1 PDGFA PODN APLN MMP11 TAGLN FHL1 CD93 COL5A2 TNC MAF PALLD STAB1 INHBA ABI3BP HSPG2 PSAT1 ADAMTS9 PLAT APLNR VASN VANGL2 PLPPR2 GAL3ST4 ITGA5 KIF3C FGFR3 LTBP1 DOCK2 FCGR1A CXCL11 PDZRN3 SLC25A27 MTCL2 CLIP3 IRAG1 VIM MPDZ SCARF2 PTPRM RHOJ LOXL1 FXYD6 NCKAP5L MAP1A PTTG1 ANTXR1 GSTO2 IGFBP3 GPX3 COL18A1 MFAP4 FHL3 SNAI2 CACNA1C ZEB1 CMTM3 MYO1G SEMA6B SFRP4 ROBO4 CCN1 CRYAB DLC1 EHD2 DMBT1 CSPG4 ADGRL2 FBN1 ELN MYH10 FCGR2B CERCAM FRZB NFKBIZ CRACR2A IL10RA BEX4 SLC24A3 FBLN5 CCDC3 EDNRB MXRA5 CARD11 SYNPO2 DCN SLC16A2 SYDE1 COL14A1 GPR4 MSC FES GAS7 DUOX2 FZD8 TNS1 SPP1 MOCS1 FZD3 OLR1 ROR2 PCDHGC3 ADA2 TTC7B SYT11 TTC28 ISLR IL1B LMF1 DKK3 ALPK3 CD84 CCN2 EMILIN1 AKAP12 LHFPL6 LILRB4 ZNF469 PRICKLE2 COMP NRP2 SIGLEC10 THY1 RCSD1 RASSF2 TMEM119 CCDC80 PCDH18 GUCY1B1 PLEKHO2 KCNH2 COL1A1 RFTN1 FAM20C SOD3 MMP14 DIO2 CGNL1 CRISPLD2 EFEMP2 RASA3 TSPAN4 TSPAN18 RFLNB NLRP1 ITGAM SPOCK1 BMERB1 CYGB COL3A1 DEPP1 THBD CCN4 COL6A1 NID1 ARHGAP23 S1PR3 FMOD COL6A3 PCOLCE TMEM204 IL1R1 HSPB6 CYYR1 ECM2 PXDC1 VWF FRY CYRIA CDH5 ORAI2 ARHGAP31 ARHGEF17 SPARCL1 BHLHE41 PTGDS HMCN1 RAD51AP1 HMGN5 BICC1 THNSL2 SYNE1 CHST3 FLNC FKBP10 DENND2A LRRC32 RCAN2 TSHZ3 RPL22L1 KLF2 HTRA1 PRELP EML1 FBLN2 OLFML2B GPR176 SLIT3 RPSA2 MMP3 COL4A2 COL15A1 ZNF532 PDLIM3 PDGFD CDKN2B CYP1B1 NR4A1 IGFBP6 GSDMB FLT1 PLXDC1 TUSC3 KIF21B NID2 COXFA4L2 RAPGEF1 SELENOM TUBB6 GGT5 MUC20 CXCL14 PDGFRB KIRREL1 EDNRA DMD TBX2 LMOD1 SIK1 CYBRD1 MYL9 TGFB1 APOLD1 KCNMA1 TPM2 NDN SGCD BDKRB2 CPED1 EGR1 ZNF331 KLF9 RAB31 SPARC NFATC4 NXN CHST15 GMNN DCHS1 LAMA5 PCLAF TIMP3 SLIRP TIMP1 ADAMTS5 TRPV2 ADAMTS2 PGF DACT1 MSR1 NUMBL UPF3B ARMCX2 SYNPO CSF1 ITGA11 ANGPTL2 MRAS PDLIM4 MRC2 CHST11 FADS2 ADAMTS4 ITGB3BP CD248 COL4A1 KDR TGFB1I1 FGFR1 EDIL3 LSAMP PIK3CD FABP5 WFDC1 LAIR1 KSR1 PACS1 BCL9L EHD3 FARP1 TMEM47 ADAMTS1 DTX3 PLEKHG2 FLNA MOXD1 GPC1 LATS2 MXRA7 ZC3H12A SOX18 SPI1 ERG IL2RA GPR153 ADCY9 MFAP2 MSN CLU IGFBP5 F13A1 ADAMTSL4 TNFSF12 OLFML1 PPP1R18 CFAP44 QKI FBLN1 MYLK PBK VCAN SPN MGP COL7A1 FGD1 SYNM CTSK SELPLG VGLL3 GPC6 COL6A2 PDLIM7 MSRB3 HIC1 TCF7L1 CDCA2 CD37 SPON2 CSF1R TGFB3 NOTCH3 JAZF1 LSP1 C11orf96 ARAP3 TDP2 ACTG2 AFAP1L2 FAXDC2 HMMR ZEB2 ARHGEF6 PLAU NRSN2 ENG MMP19 PLEKHO1 ETS1 CCDC18 GREM1 ATP8B2 AFAP1L1 BGN HTRA3 SPON1 OSMR APOD GLT8D2 ITPR1 KIT GPRC5B FERMT2 FLT4 EIF5AL1 RASSF5 PCDH7 PXDN JAM3 LIMS2 MMP2 PLXDC2 FIBIN KIF18A RGCC UNC5B BMP8A GYPC ACTA2 CDH6 PTGS2 ST6GALNAC6 CACNA1H ELK3 PCDH12 TNS2 HECW2 AOC3 FRMD6 KIFC3 SULF1 NDC80 WNK2 NCAPG ASPN MFGE8 GEM ITGB2 PPP1R16B MND1 AXL NFIC ESAM HNRNPA1L3 RPL21 PRKG1 ADGRF5 ELMO1 CASP1 AHDC1 PTGIS NTM EPHA3 TNS3 ACAN HEYL FAT4 DPYSL3 LDHB RUSC2 DYSF HEG1 CMKLR1 PRKCB SLIT2 ADAMTS12 CAVIN1 SH2D3C HLA-DOA ZCCHC24 CDH11 SFRP2 FN1 VCAM1 CNN1 COL5A1 DIPK2B PLEKHA4 CXCL5 CXCL12 ISYNA1 RASSF8 IFFO1 CDH13 RPL36A RDX CPXM1 PDE4A GPNMB CPZ CTSF CXCL1 DDR2 STXBP1 TIMP2 RGS5 SLCO2A1 VASH1 COL1A2 RCN3 TSHZ2 PER1 PDPN WWTR1 KANK2 HIVEP3 LIX1L LRRC25 PLN MPEG1 PLVAP OLFML2A HLX GLIS2 A2M RAB3IL1 MMP1 PMEPA1 CALD1 NUAK1 JCAD HDGFL3 PIK3R5 NLGN2 DEPDC1B ZSCAN18 NIBAN1 LIMCH1 RNF144A WNT5A SPHK1 CLEC14A FOXF1 LDB2 LTBP2 MMP9 TMEM158 ALDH1A3 ADGRA2 MDFIC DNM1 COL12A1 TAF1D MCAM FZD1 SDC2 LOXL2 MXRA8 LCN2 PTGES CAV1 CXCL3 CALHM2 GUCY1A1 C1QTNF6 ANKRD49 CHN1 ARHGAP24 ITIH5 AMOTL1 TGFBR3 AKT3 AEBP1 FSTL1 ACKR3 WFDC2 FMNL1 WNT2

Column: 41598_2020_67842_MOESM1_ESM.xlsx-S7-Supplemental_Table_S6_List_of_genes_in_each_module
Caption: Instability (MSI) status of the patients in our cohort were summarized in Supplementary Table **S1**  Supplementary Tables
Genes (980): NRXN2 ST6GALNAC5 SYNDIG1 NTN1 SYT11 DUSP1 GXYLT2 ZNF587 PLPP4 SRSF5 S100B COL13A1 ROR2 SOD3 GPR146 ISLR EFNB3 OSMR NPTX2 COL22A1 SLC22A17 EBF4 CSRP2 PKP2 SLIT3 CNIH3 TEC MPDZ EXOC3L1 CYP2C18 RCAN2 P2RY6 CYBRD1 NPR1 RERG DKK3 TMEM176B FAM168A SHANK3 SPEG SHC1 PCDHGC3 CLEC14A SLC27A2 DBN1 ARL4D TMEM119 UQCRFS1 CAVIN1 ORAI2 HIC1 NOL11 COPZ2 PTPRE PODXL FIBIN FST AK3 CPQ RHOJ GPBAR1 CACNA1H CLRN3 ZNF606 KCTD11 RUNX1T1 COL14A1 PLEKHG2 DOK6 OLFML3 PDGFB DPT LYNX1 MTO1 GSTM2 GAS7 TMEM176A SSC5D FEZ1 SELENON DZIP1L TTC7B STON1 PRND SYNC DIXDC1 THSD1 SPARC SPOCK1 SPHK1 TUBB6 RGS16 YTHDC1 HOXB7 PLPPR2 TWIST1 NSMCE4A LOXL1 NBPF10 FMOD MATN3 COL1A2 MEDAG RTL5 TSPAN9 ANGPT1 VASN GLI3 EVC NID2 MRGPRF ADGRL2 TRPC1 GPC1 FYN EFS PHYHIP TRAM2 SULF1 CSF1 LAMC1 TSPAN2 LOXL2 NREP CYP7B1 COL3A1 RHOG SELENOM NFXL1 COL5A3 TBX2 SYDE1 APBA2 E2F5 NOTCH3 TPSAB1 TWIST2 KLHL5 ZNF853 EGFLAM DCLK1 SCARF1 SEMA6C RTL8B LAYN ARHGEF15 MYOCD ADARB1 PLXNA4 TMEM204 MCAM PCDHGB7 CTF1 FLRT2 FKBP14 CST4 CERCAM ZNF423 OLFM1 DCBLD1 DNAJB5 ADAMTS4 ZNF467 COL16A1 FJX1 TPM2 WNT2 MXRA8 FAM171B TUB DIPK2B LHFPL6 MRTFA TFE3 GREB1 FRY FAM219A GLIS2 CLIC4 ACTA2 TPST1 SSPN PDE2A CAVIN2 GASK1B COL11A1 AHI1 DIABLO ETV1 RBMX MOB3A TNFRSF4 ZNF773 BMP1 RCAN1 SUDS3 ENTPD1 FBN1 SEMA6B C1orf216 MRRF MYL9 SOX11 BOC USP43 MAGEH1 CLEC11A TGFB1I1 SMARCD3 NEXN THBD CDK14 IGF1 FES CPXM1 GJA1 PRELID2 DIP2C KIAA1755 PALM HOXB2 FOXP3 HSPA12B HNF4G CDIP1 APBB1 FAM13C SFT2D3 MRC2 THY1 RAI14 FZD4 HOXB9 ALDH1A3 CEP70 ZSCAN18 PGF OBSL1 ZFP82 MAP9 DYRK3 ATP1B2 BEX4 CHST12 LUM ITGA5 PDGFRL VCAM1 TCEA2 GJC1 HACD4 IGFBP4 SVIL ADCY4 SMO ZNF620 PLOD1 TEK MFAP2 OLFM2 TNS3 OGN ARMC9 THBS3 C11orf96 DDR2 MFSD8 GLI1 JPH2 RBM47 SHISA2 COL5A1 CALB2 CTIF SYNPO2 FBLN5 APLNR ZNF530 CEP95 PHF21A FBXL22 SPRED3 EPAS1 CHRDL2 EMILIN1 TAGLN DYNC2H1 ROBO4 A2M TNS1 CRTAP POU6F1 CD276 EDIL3 GUF1 TMEM260 CD99L2 TSPAN4 S1PR1 DOP1A TTYH2 ZBTB47 URI1 SIK1 PLAT GPRC5B NLGN2 MMP16 NCKAP5L ADGRA2 MOCS1 GPR68 SPECC1 GAREM2 ZEB1 CRB3 ADAM33 ANOS1 POFUT4 RUNX1 MSRB3 PLAU AKAP12 RAB31 WBP1L PPP1R14A SCARA3 ARHGEF25 OLFML2B PTGDS TTC28 PI4K2A PODN SFRP4 FHL3 HTRA3 PDGFRA ILK HTRA1 TIE1 HHIPL1 PLPP1 ANXA6 COL8A2 INHBA CALU TMEM47 WWTR1 STRA6 RBM12B BHLHE22 EIF2B1 PDGFD PXDN ESAM SAMD4A ADAMTS6 GPR176 FBXL7 LDAH GREM1 NIPSNAP1 SV2A CHTOP KIRREL1 NRK LOXL4 GAS1 CERS4 LGI2 AOC3 ARL14 CDH11 FZD1 PAPLN STX2 BMERB1 RPL6 TFPI2 CRTC3 TENM4 OMD HEG1 RAB34 FZD8 SUGCT LIMS2 TNC ARID5A N4BP3 ATP2B4 RASL12 EYA2 SMPD1 SPON2 TCF4 ARHGAP31 COXFA4L2 TMEM200B MDGA1 NXN BAHCC1 COL18A1 GPR4 PACS1 MARS2 BMP8A ZFP36 ADAM19 GATC ADGRB2 GBGT1 LRP12 PARVA COL15A1 EFEMP2 ABHD18 LBH LPAR1 MAPK10 COL8A1 AVPR1A WWC2 HOXB5 EGR1 PBX3 SPART PPM1F ZKSCAN7 PLEKHH2 HEY1 GJA5 LTBP3 ATP8B2 ZNF124 C1QTNF6 WDR33 FTO PCDH7 PNMA1 NOA1 HLX TLCD5 TAMALIN TMEM255B DKK2 NPTXR PLCL1 ANKRD33B CYS1 FAR2 GPC6 ATP5F1B PER3 FAM110B CRYAB ADAMTS14 ANGPT2 MYLK RFLNB DLG4 RTL8C BEND6 C8orf58 PHYHD1 CLIP3 RFTN2 PTCH2 SGCE ZNF780B FADS2 UBA2 ITGA11 MXRA5 C2CD5 IKBIP S1PR3 RET FLNA CD9 FKBP10 TSHZ2 FLT1 MN1 TRO CYYR1 MAP3K12 SPSB1 COL6A3 KIAA1549L RILPL1 LIX1L ZNF518A SOX18 PTHLH P4HA3 AEBP1 SH3PXD2A RASIP1 MAP7D1 PHLDB1 NFIC ZNF570 ELFN1 DENND5A CNPY4 RIMKLB TWF2 FRMD6 SNPH COL24A1 BATF3 FXYD6 DHX15 DSEL C1R ENG PTPRM ITGA7 MYADM EEF1AKMT2 ZNF485 TMEM26 ZNF761 TBX3 SYT15 CORIN RASSF8 NFKB2 EXOC3L2 DZIP1 ZCCHC24 COL1A1 CD81 GPX8 COL5A2 ST3GAL2 RGS5 NAP1L3 PCBP3 F2RL3 TRABD2B FBXO17 CHST3 F2R KLF2 FILIP1 A4GALT RCN3 PRRX2 CSRP1 ZNF287 RECK TRIM8 ADAM12 EHD2 AXL RGMA MARVELD1 PECAM1 RWDD4 CLDN5 MAP6 SGCD HSPG2 PTGS1 COL4A1 LRCH2 PAPPA EDNRB OLFML2A CYGB CDH13 SLC2A6 MEIS2 RNF144A PDLIM4 PDZRN3 TSPAN18 IRAG1 TGFB1 SCN1B PRICKLE1 PHLDB2 LIMK1 ADGRF5 FSTL1 SALL2 ZNF165 SYNM GPSM1 PLVAP PTPRS RSPO3 ERLIN2 SNED1 FAM162A SH2D3C COX7A1 CALD1 FLT4 MAP1A CHST10 TPSD1 CHRD RALGAPA1 CACNA2D1 SVEP1 LGALS1 GLI2 PPP1R3C FOS GPRASP1 PDLIM7 CPT1C LTBP1 CFL2 NID1 CTSF P3H3 SH3RF3 DAB1 BICC1 CEBPG KIF27 RAB11FIP1 GUCY1A1 ISLR2 SERPINF1 DACT1 RAB3IP CD248 AFAP1L1 IGFBP5 GUCY1B1 PALLD SOX17 RAMP2 LAMB2 SEMA3G TARBP1 PEAK1 MMP11 FOSB MMP17 CRIP2 ACTN1 RPS6KA2 PLN BCL6B DLC1 FRMD4A CPZ CCL21 FAM180A MAP3K3 ARHGEF17 ATXN7L3B EDNRA TMOD2 MXRA7 WTIP ZBTB46 SCUBE3 RASGRP2 NTNG2 PODNL1 PLEKHF1 FAM167B LMOD1 LDB2 CRISPLD2 ADAMTS16 ACKR3 CX3CR1 CLEC3B DAAM2 HS3ST3A1 HPGDS SCG2 ZNF660 KCNMB1 PPA2 ARSI LARP6 MFGE8 PCOLCE EMCN LOXL3 CCDC102A ITPRIPL2 GTF3C3 IGFBP3 FGD5 ARMCX2 WDR81 ZNF532 RAB3IL1 JAM2 ADAMTS7 EML1 FERMT2 KANK2 CD93 EGFL7 ZNF366 TBXA2R PRKD1 PGR PCCB ASAP1 CARMIL1 CDKN2B CCDC8 GRP SHISA4 TM4SF18 CD40LG NUMBL RARRES2 SLC24A3 LZTS1 SHE HECW2 VSTM4 CD34 PNMA8A SETBP1 STAB1 ADGRL4 GALNT15 PLPP3 FADS3 TIMP2 GIPC3 GULP1 PCDH12 HDGFL3 WFDC1 CSPG4 DYSF ZNF626 AMOTL1 SLC16A2 OLFML1 B3GNT9 ZNF134 ZBED5 BMPR2 SCARF2 TP53INP2 TYW5 USB1 SLC12A4 KCNN3 SV2B ITPRIP PRICKLE2 CNN1 ACVR1 COL6A2 LARP1B LAMC3 CILP LAMA4 HOMER3 KANK3 ANTXR1 ADAMTS9 SMG6 PDLIM2 CEP19 CNRIP1 DPYSL3 SGIP1 NRIP3 ADAMTSL3 ARHGAP24 ITPKB P3H1 ZNF823 UNC5B PTPRN MEIS3 THBS4 EBF1 TCF7L1 ITPR1 GART ARHGAP32 POGLUT2 GPHRA SNAI1 TENM3 ELMO1 IGFBP6 FZD2 SIPA1 TUBA1A MFAP4 MSC JAZF1 FHL1 SEMA5B MPRIP CHST14 COL4A2 PIAS3 ZNF829 CPA3 KIF7 TSHZ3 SERPINH1 CRMP1 NUAK1 PRR16 CD82 CYTH3 GLIS3 NDN LATS2 SMARCA1 KIAA0930 ZNF879 ECSCR DTNA IL3RA ST3GAL3 PAMR1 CBX6 ARMCX1 DNM1 TIMP3 PTPN14 MMP14 GPR132 RBMS1 FAM107A BNC2 LRP1 FAM20C NR4A3 LAMA1 HSPB8 KIF26B UST CLTCL1 ZNF512B ZNF568 CCM2L ZNF471 CNTNAP1 IL34 SOBP HSPB7 ADORA1 GNG11 BACE1 JAM3 HYCC1 PRDM6 CYB5R3 DAB2 ROR1 HIP1 RHPN2 ZNF587B VSIR CST1 STMN2 FLNC HSPB6 RFTN1 FBLIM1 PTN ADAMTS1 DACT3 ADAMTS12 PLPPR4 COMP TCERG1 SNAI2 TAFA5 FMNL3 PCDH17 MCC ROBO1 NAV1 FOXS1 MS4A2 TACO1 C1S GPX7 INTS12 NRSN2 DRC11 ACAN TCP11L1 CPED1 ELK3 SRSF8 APLN RBPMS2 CHSY3 C1QTNF7 DCHS1 KATNAL1 PTGER3 TRIL LDOC1 KDR MTERF2 DTX3 TPSB2 CALHM2 MYCT1 FKBP7 AQP1 MEIS1 RBMS3 LAMP5 PREX2 TNS2 PDGFC PLXDC1 CPSF6 TNXB ZFHX4 NCAM2 CNTN4 SRSF6 DCLK2 ENOX1 CENPV MYH11 ZNF154 CLIC6 ANGPTL2 SDC2 CAVIN3 C3orf80 THBS1 POU2F2 ALDH1L2 SMIM10 DCN SYNE3 NLGN4X ZNF469 CEBPB ADAM23 PRRX1 MMRN2 COL6A1 PRKG1 PDGFRB FSCN1 GJA4 PSD TGM2 SOX7 ESM1 GNA12 NAALADL1 ARMH4 NOTCH4 ERG PRAF2 DENND2B AKT3 MEOX1 SCN9A SAMD14 CDH5 ZYX KIFC3 TCEAL7 CRISPLD1 MOXD1 MGST1

Column: 41598_2020_67842_MOESM1_ESM.xlsx-S7-Unnamed_1
Caption: Instability (MSI) status of the patients in our cohort were summarized in Supplementary Table **S1**  Supplementary Tables
Genes (735): CFLAR RASGRP3 CRLF1 LMO2 MAMLD1 RASSF4 FNDC1 LSP1 UPP1 BAG4 SEC14L1 MMP9 TBC1D9 LSG1 HMCN1 TFEC SLC2A9 ZNF25 NR2F2 MAFB IGFL2 LMCD1 RELN SAMSN1 FCN1 ZDHHC23 LST1 FCGR3A LOC728392 NPR3 DEFA5 PLTP LRRC4C STAT2 MARCO SLC7A2 CLEC2B GIMAP1 C1QB ALOX5AP TMEM45A CD33 EPHA3 PLAUR SLC1A3 KCNJ5 TNFSF4 MAP2 CD163 HLA-DRA IFFO1 SCPEP1 ROBO3 PEAR1 SIGLEC9 IP6K2 LRRC32 ZNF883 TASL MYO5A SH2B3 EPB41L4B DOK3 DOK5 FAM222A SIRPB1 RILPL2 DLX6 ANO1 CLIP4 CES1 CCL4 DNAJC5B ARHGAP22 CHGA PILRA DEMA1 IRF5 CCDC80 LOX ADA2 BCL6 TLR1 MS4A7 ARL4C PLEKHO2 RNASE2 NTM SUSD2 CREM RGS4 SLIT2 CASP6 SERPINE1 RRAGD CHST15 PDE1B PELO ETS1 ITGAV CTHRC1 NALCN PDZD4 AKR1B1 CFH TDRD6 FTL ARPC1B VWA2 CD86 TDO2 NPTX1 ZFPM2 SLC49A3 HAMP DEGS1 SLC15A3 MS4A6A DUSP3 ESRP1 IL4I1 PMP22 CLDN11 EVI2A HDAC9 MSR1 HSPA1A EMILIN2 PIK3AP1 PHTF2 STARD10 CLEC12A SRGAP2C FPR3 SIGLEC5 MYO1G EFHD1 LIMS1 HLA-DOA THEMIS2 AQP9 LGMN EFEMP1 RGS19 ATP2C2 NINJ1 SELPLG HLA-DQB1 STEAP4 ATP10A SERPING1 CHST7 TAPBP TNFSF8 APBB1IP ALG1 FCGR2B AADAT ABCA1 EPB41L3 SEMA4A OSCAR FAM20A SLC2A3 JCAD RENBP CIT CAV2 ARRB2 OSTM1 CCN1 DEPP1 GCG KLF9 BLVRA FRAT2 TRPS1 LY86 ADAMTS2 SLC67A2 GSDME TYMP IRAK3 IGSF21 TSEN2 CLEC7A PRELP COLEC12 STC1 TBC1D1 SYNPO CMKLR1 TM6SF1 LRRC25 PTGIR THSD7A SNX24 CXCR4 FN1 TMSB4Y LCP1 TRIM10 FMO2 ECM2 ZEB2 FAP NAV3 MAP1B PSTPIP1 CCL26 RGS1 MICB IFI30 VAMP5 UBASH3B PIP4K2A DUOXA2 NRP2 MNDA NUP85 TSC22D3 SLAMF8 MCTP1 IFNAR2 CD74 CD109 PLAC9 CIMAP1B ECM1 OAZ2 FOLR2 ESRP2 MILR1 PLD3 TRPV2 CDH2 ELOVL2 FGR ANXA5 TRAF1 GNB4 NNMT CCR1 GABARAPL1 TNFSF13B IL1R1 FLVCR2 CITED2 BTK DOK2 NFATC1 TLR5 PKD2 PLEK SGK1 VAV1 CD226 GPNMB FCHSD2 SRGAP2 TCEAL3 SNX29 ITGBL1 IGFBP7 NFKBIE CD4 CDS1 ARHGAP29 ATF5 PCDHGA12 ARHGAP10 POSTN POLR1C KCNJ8 SLC31A2 NUP62CL APOC1 NRF1 NCF1 SPP1 MAP3K7CL VGLL3 KCND2 TNFAIP2 ALPK2 NIBAN1 PYGL MMP19 HS3ST3B1 HCLS1 RNF152 BASP1 RDX TREM2 RNF144B ITGAM LILRA6 ANPEP WAS FTH1 TIAM1 SPI1 NAGK RAB8B FSTL3 SNX10 GM2A CCL3 HS3ST2 ALPL ADPRH HVCN1 CD72 TYROBP FCER1G PLPP5 SIGLEC8 PTGIS GIPC2 SLC38A6 DUSP5 ITGB2 TLR8 CALHM5 CAPG KYNU TBX18 SLC6A1 TMEM255A SP100 CTSD OLR1 DSE SERINC1 SWAP70 ADAMTSL4 EID1 ALOX15B ACP5 ST3GAL6 SLA LY96 CYRIA FNDC4 SELL CD80 DHX58 ICAM1 CD84 ALOX5 APCDD1L MAF SLITRK4 LILRB3 PDE1A CD40 ZBTB16 DCTPP1 THBS2 BMAL1 SGTB ADAMTS5 PDLIM5 ST6GAL2 RGS2 SMARCC1 APOE LILRA2 CTSB ADAMTS10 CPM C1orf162 RAB12 SEMA7A TNFSF14 USP54 PPARG SLC43A3 CLEC4A CCDC88A SLC6A12 PLXND1 CSF1R CCDC102B TIPE2 IBSP TRPV4 EHD3 AIF1 PLCH1 PREX1 PXDC1 TREM1 CEP170 SLC2A5 HSD11B1 CD53 CYTH4 BST2 RNF122 ELL2 S1PR2 RGL1 SHISA3 BTN2A2 RASGRP4 BGN ACACA RELT FCGR2C CMTM3 NUPR1 PTAFR FKBP4 DCP1A PDLIM3 CXCL12 HK3 NLRC4 ADGRA3 CYP1B1 ANGPTL1 TRMT61B GLYCTK PLEKHA2 AMPD3 DPYD PPT1 FCGR1A C3AR1 MGP KLHDC7B HTR2B CD83 MERTK ANGPTL4 BST1 EPS8L3 MMACHC DFFB RTN1 PLEKHO1 FPR1 GPR137B NCKAP1L PRKAR2A C3 C19orf38 LXN NRP1 CCL18 ASPN GNAI2 HAND2 NRROS PIK3R6 VEGFC ADSS1 ZNF331 IL15 LCP2 PSAP TFPI UBE2E2 CSF2RA HEYL ZNF264 RXFP1 CD37 ZNF385A SPOCD1 SRGN C4A TLR2 IL18BP SP110 ADIPOR2 ATXN1 TTPA IFITM2 HLA-DPB1 CD14 PER1 BCS1L FMNL1 PEA15 LAPTM5 CAMK1 BHLHE41 DNASE2 ACSS3 GNB5 CHSY1 CR1 LAIR1 ARHGAP4 SH3BP5 RARRES1 CLSTN2 C4B KCNE4 SFXN4 GAL3ST4 C14orf93 CASS4 MFSD1 OGFRL1 TRIB2 LTBP2 AGMAT QKI ITGAX EPHB6 DOCK2 LITAF CCN4 B3GALNT1 HDHD3 PLXDC2 C1QA CTSL LILRB2 ZNFX1 HAVCR2 COL10A1 CSAG1 ISM1 PPP1R18 MRAS NCF4 DNAAF9 SLFN11 LAT2 MS4A4A CHIT1 MATK MT2A MTHFD2L GIT2 NPC2 GPR84 LILRB1 GRHL2 IL1RAP HLA-DRB1 RAD52 ABCC9 KLHDC4 SIRPB2 MS4A14 GGT5 HLA-DMB NR2F6 RASSF2 ISG20 MITF SIGLEC1 PIK3R5 SLC9A9 ADAM8 MYO1F KCNAB2 INMT SLC11A1 NSD3 HPSE CPXM2 LHFPL2 DEFA6 CD300LF FAM229B KMO FOCAD SNX18 TLR7 HERC5 MCEMP1 CHI3L1 SAMD12 RAMP1 ST8SIA4 GNS C1QC GLUL SLC37A2 KCTD12 GUCY1A2 TM2D2 HLA-DMA FBLN2 GPR183 PDCD1LG2 PML GFPT2 LYVE1 RHOQ PLA2G15 CYBB ST3GAL1 HADH PIEZO2 NCF2 FAM78B P2RX7 SFXN2 TNFSF12 LILRB4 TGFB3 IGSF6 MSN EMP3 PRAM1 EVI2B CPNE8 SLC7A7 CCNI2 HLA-DPA1 PARVG ODC1 GAMT TMEM52B STX11 CTSZ MLLT11 VMO1 C5orf46 WDPCP MYH10 FXN VIM ACP2 CD300A HCK MAN2B1 PLXNC1 METTL3 GYPC CHST11 RIN3 GEM SDS CALCRL FCGR2A SIRPA HOPX TNFAIP3 TIMP1 GMFG VCAN SLC25A16 ATP6V1B2 PPM1M TMEM130 CLEC5A LIPA TLR6 HEXA ARRDC4 CDH23 PLBD2 CD68 PI15 GPSM3 F13A1 SIGLEC7 HGF CD300C SFRP1 ARHGAP25 NOX4 GPR65 MAGEA3 ADORA3 PHACTR1 GADD45B C5AR1 HCST ATP6V0D2 MEF2C NOTCH2 SLC47A1 HMOX1 VSIG4 FERMT3 FYB1 SMAGP CXCL16 MR1 DOCK4 TPP1 CSGALNACT2 EGR2 APOL4 SLCO2B1 TMEM140 MGAT1 VNN2 MCOLN1 NDUFA9 STAC3 CCL8 KLHDC8B CCBE1 TCN2 NR3C1 BCAT1 GLIPR2 ADAP2 CCL2 NFAM1 PLA2G7 BEND3 STARD8 ABI3BP NPL HAPLN3 PFKFB3 PLCB2 MAGEA6 HRH2 CCN2 CCDC3 ADGRE2 CCL7 CD36 SGCA HSD17B14 DPEP2 ABCA6 GINM1 NLRP3 MAP4K4 SHFL UCHL1 SSH1
